Paper: PMC9794594 (part 6 of 8)
Source: Rummagene, which extracts columns of genes from supplementary tables. Genes are given as human symbols even where the study used another organism, and not in the table's order.

Column: DataSheet_1.xlsx-ST5-Unnamed_13; DataSheet_1.xlsx-ST14-Unnamed_3
Caption: 2021. For the ICGC-Pancreatic Cancer - Australia (ICGC-PACA-AU) cohort, data were obtained from the **Supplementary Material**  Click here for additional data file
Genes (392): A1CF, A4GNT, ABCC6, ABCD3, ACACB, ACADM, ACADS, ACE2, ACER2, ACSS1, ACSS2, ACVR1B, ACY3, ADD3, ADGRG2, ADH1C, AFTPH, AGFG2, AGMAT, AGR2, AGR3, AHCYL2, AKAP19, AKR1C4, AKR7A3, AKR7L, ALDH1A1, ALDH2, ALDH9A1, ALDOB, AMIGO1, ANG, ANKAR, ANKRD40CL, ANKS4B, ANO5, ANXA13, ANXA4, AOC1, APOBEC1, AQP7, ARFGEF3, ARHGAP6, ARHGEF38, ARRB1, ARSL, ASRGL1, ATP13A4, ATP2A3, ATP7B, ATP8A1, ATP8B1, AZGP1, BCL2L14, BCOR, BEND7, BKGD, BLNK, BNIP5, BTNL9, C1orf115, C1orf210, C2CD5, C2orf72, C4orf33, C9orf152, CA8, CACNA1D, CADPS2, CALML4, CAPN6, CARMIL3, CATSPERB, CCDC125, CCSER1, CDHR5, CDKN2AIP, CDX2, CEBPA, CES2, CFAP65, CHDH, CHPT1, CLCN5, CLMN, CLYBL, CMBL, CNNM3, COBL, COQ8A, CRACD, CREB3L1, CRYL1, CTSS, CYB5A, CYP2B6, CYP2J2, CYP3A7, CYSTM1, DDAH1, DDC, DEGS2, DISP1, DLG3, DMTN, DNAJC22, EDEM3, EDN3, EIF2AK3, ELAPOR1, ELOVL7, ENAM, ENTPD8, ENTREP1, EPB41, EPB41L4B, EPHA10, EPHX2, ERBB3, ERICH5, ETNK1, F5, FAAH, FAM177B, FAM221A, FAM3B, FAM3D, FARP2, FCSK, FHIT, FMO5, FOXA2, FOXA3, FSAF1, FUT4, FZD5, GALM, GALNT4, GALNT6, GATA6, GATM, GFPT1, GGT6, GGT7, GIPC2, GJB1, GLYCTK, GMDS, GNPAT, GOLPH3L, GPD1, GPD1L, GPT, GPX2, GSR, GSTA1, GSTA2, GSTM4, HABP2, HDHD3, HGD, HIBCH, HID1, HIP1R, HIPK2, HNF1A, HNF4A, HNF4G, HSD17B2, HYKK, ICA1, IFT172, IL17RB, IL22RA1, IL23R, IMPA2, INPP5J, IQGAP2, ITPRID1, IYD, KALRN, KAZALD1, KCNE3, KCNK10, KCNK5, KCNQ1, KIAA0319L, KIAA0513, KIF12, KIF21B, KIF3B, KLC4, KLHDC2, KY, LARGE1, LDHD, LGALS2, LGALS4, LGR4, LNX1, LNX2, LPIN1, LRRC36, LRRC66, LRRC75A, LYZ, MAOA, MAP3K21, MAP7, MARVELD3, MAT2A, MATN2, MCEE, MCF2L, MCTP2, MECOM, MGAM2, MRAP2, MS4A8, MTMR10, MTRF1, MTUS1, MUC13, MYCN, MYO1A, MYO7B, MYOM1, NAA16, NCR3LG1, NEDD4L, NEK3, NOSTRIN, NPC1L1, NR0B2, NR3C2, NR5A2, NSMCE4A, NSUN6, NUDT12, OSBPL2, OTC, OVOL2, PAQR8, PARD6A, PDE11A, PDE8A, PDX1, PDXDC1, PFKFB2, PGC, PGPEP1, PHGR1, PHKA2, PHLPP1, PIGR, PIK3C2B, PIP5K1B, PIWIL2, PIWIL4, PKDCC, PLA2G10, PLCB4, PLCE1, PLCH1, PLD1, PLEKHA6, PLEKHH1, PLEKHS1, PLLP, PNPLA7, POC1B, POF1B, POU2AF3, PPARGC1A, PPFIBP2, PPM1B, PPM1H, PPP1R13B, PPP1R1B, PPP2R5A, PRDM16, PRKAB1, PRR15L, PTPN18, PTPRN2, RAB4A, RALGPS1, RAP1GAP, RASSF6, RAVER2, RBM47, REG4, REPS2, RETSAT, RHOU, RIMKLA, RMND5B, RNASE4, RNF103, RNF128, RSBN1L, SCGB2A1, SCYL3, SEL1L3, SELENBP1, SELENOP, SEMA4G, SEPSECS, SGSM1, SGSM3, SH2D6, SH2D7, SH3BGRL2, SH3YL1, SHTN1, SIMC1, SLAIN1, SLC18B1, SLC1A1, SLC22A23, SLC25A15, SLC25A20, SLC26A5, SLC27A2, SLC37A4, SLC39A5, SLC40A1, SLC43A1, SLC44A3, SLC44A4, SLC4A4, SLC5A1, SLC9A3, SMPD3, SOWAHA, SPATA6L, SPINK1, SSTR1, STARD10, STXBP6, SUCLG2, SVIP, SWT1, SYBU, SYNPR, TACC2, TC2N, TCEA3, TESC, THRA, TLDC2, TM4SF5, TM9SF3, TMEM163, TMEM50B, TMEM63A, TMEM97, TMEM98, TMPRSS2, TMT1A, TNFRSF11A, TOM1L1, TOX3, TPD52, TRIM10, TRIM2, TRPM5, TSPAN12, TSPAN8, TTC13, TTC38, TTC39A, TTLL6, TXNDC16, UNC13B, UNC5CL, USH1C, VIL1, VIPR1, VPS13A, VPS36, WWP2, ZFP3, ZFPM1, ZNF33A, ZNF33B, ZNF429, ZNF44, ZNF443, ZNF493, ZNF799, ZNF823

Column: DataSheet_1.xlsx-ST7-Unnamed_7
Caption: 2021. For the ICGC-Pancreatic Cancer - Australia (ICGC-PACA-AU) cohort, data were obtained from the **Supplementary Material**  Click here for additional data file
Genes (6): CD276, CD44, CD70, CD80, HAVCR2, PDCD1LG2

Column: DataSheet_1.xlsx-ST7-Unnamed_9
Caption: 2021. For the ICGC-Pancreatic Cancer - Australia (ICGC-PACA-AU) cohort, data were obtained from the **Supplementary Material**  Click here for additional data file
Genes (19): BMP1, BMP8A, CCL11, CCL13, IL11, IL17RB, IL1RAP, IL20RB, IL22RA1, IL23R, IL31RA, TGFB1, TGFB2, TGFB3, TGFBI, TNFAIP6, TNFRSF11A, TNFRSF12A, TNFRSF19

Column: DataSheet_1.xlsx-ST7-Unnamed_10
Caption: 2021. For the ICGC-Pancreatic Cancer - Australia (ICGC-PACA-AU) cohort, data were obtained from the **Supplementary Material**  Click here for additional data file
Genes (8): ANXA1, BLNK, CD276, CD44, ISG15, PLAT, PTGES, TNFRSF12A

Column: DataSheet_1.xlsx-ST7-Unnamed_12
Caption: 2021. For the ICGC-Pancreatic Cancer - Australia (ICGC-PACA-AU) cohort, data were obtained from the **Supplementary Material**  Click here for additional data file
Genes (11): ANGPT2, COL4A1, DYSF, ELK3, HAPLN3, MATN2, RAI14, RGS16, SEMA3A, TGM2, ZNF521

Column: DataSheet_1.xlsx-ST7-Unnamed_13
Caption: 2021. For the ICGC-Pancreatic Cancer - Australia (ICGC-PACA-AU) cohort, data were obtained from the **Supplementary Material**  Click here for additional data file
Genes (5): CLIC4, ELK3, ENPEP, GREM1, PLXND1

Column: DataSheet_1.xlsx-ST7-Unnamed_14
Caption: 2021. For the ICGC-Pancreatic Cancer - Australia (ICGC-PACA-AU) cohort, data were obtained from the **Supplementary Material**  Click here for additional data file
Genes (8): FZD2, GPR176, GPX8, HAS2, HMGA2, HTR7, MYCN, XXYLT1

Column: DataSheet_1.xlsx-ST7-Unnamed_16
Caption: 2021. For the ICGC-Pancreatic Cancer - Australia (ICGC-PACA-AU) cohort, data were obtained from the **Supplementary Material**  Click here for additional data file
Genes (28): AKAP12, ALDOB, AMPD3, ANGPTL4, BGN, CAV1, CHST3, COL5A1, GAPDH, GPC1, IGFBP3, LARGE1, LOX, NEDD4L, PDGFB, PPARGC1A, SELENBP1, SERPINE1, SLC2A1, SLC2A3, SLC2A5, SLC37A4, TGFB3, TGFBI, TGM2, TPBG, TPD52, TPI1

Column: DataSheet_1.xlsx-ST7-Unnamed_17
Caption: 2021. For the ICGC-Pancreatic Cancer - Australia (ICGC-PACA-AU) cohort, data were obtained from the **Supplementary Material**  Click here for additional data file
Genes (80): ACTN1, ADAM12, ADAM17, ADAM19, ADAMTS14, ADAMTS4, BGN, BMP1, CAPN6, CD44, COL11A1, COL12A1, COL18A1, COL1A1, COL1A2, COL24A1, COL4A1, COL4A2, COL4A5, COL5A1, COL5A2, COL5A3, COL6A1, COL6A2, COL6A3, COL8A1, COL8A2, COLGALT2, CTSB, CTSD, CTSL, CTSS, CTSV, EFEMP1, EMILIN1, FBLN2, FBN1, FN1, HAPLN1, HTRA1, IBSP, ICAM5, ITGA11, ITGA3, ITGA5, LAMA4, LAMB1, LAMC2, LOX, LOXL1, LOXL2, LOXL3, LTBP1, LTBP2, MFAP2, MFAP5, MMP13, MMP14, MMP2, MMP9, NID1, NID2, P3H1, P3H3, P4HA3, PCOLCE, PDGFB, PLOD1, PLOD2, PXDN, SERPINE1, SERPINH1, SPARC, TGFB1, TGFB2, TGFB3, THBS1, TIMP2, TNC, VCAN

Column: DataSheet_1.xlsx-ST7-Unnamed_18
Caption: 2021. For the ICGC-Pancreatic Cancer - Australia (ICGC-PACA-AU) cohort, data were obtained from the **Supplementary Material**  Click here for additional data file
Genes (38): ADAM17, ADAMTS4, BMP1, CAPN6, CD44, COL11A1, COL12A1, COL18A1, COL1A1, COL1A2, COL4A1, COL4A2, COL4A5, COL5A1, COL5A2, COL5A3, COL6A1, COL6A2, COL6A3, COL8A1, COL8A2, CTSB, CTSD, CTSL, CTSS, CTSV, FBN1, FN1, HTRA1, LAMB1, LAMC2, MMP11, MMP13, MMP14, MMP2, MMP9, NID1, TIMP2

Column: DataSheet_1.xlsx-ST7-Unnamed_19
Caption: 2021. For the ICGC-Pancreatic Cancer - Australia (ICGC-PACA-AU) cohort, data were obtained from the **Supplementary Material**  Click here for additional data file
Genes (89): ACTA2, ADAM12, AREG, BASP1, BDNF, BGN, BMP1, CALD1, CALU, CD44, CDH11, CDH2, COL11A1, COL12A1, COL1A1, COL1A2, COL4A1, COL4A2, COL5A1, COL5A2, COL5A3, COL6A2, COL6A3, COL8A2, CTHRC1, DKK1, DPYSL3, EMP3, FAP, FBLN2, FBN1, FERMT2, FLNA, FN1, FSTL1, FSTL3, GAS1, GJA1, GLIPR1, GPC1, GPX7, GREM1, HTRA1, IGFBP3, INHBA, ITGA5, LAMC2, LGALS1, LOX, LOXL1, LOXL2, LRRC15, MATN2, MFAP5, MMP14, MMP2, MYL9, NID2, NT5E, NTM, P3H1, PCOLCE, PDLIM4, PLOD1, PLOD2, PMEPA1, POSTN, PRRX1, PTHLH, RGS4, SERPINE1, SERPINH1, SNAI2, SPARC, SPOCK1, TAGLN, TGFB1, TGFBI, TGM2, THBS1, THBS2, THY1, TIMP3, TNC, TNFRSF12A, VCAN, VEGFC, VIM, WNT5A

Column: DataSheet_1.xlsx-ST7-Unnamed_20
Caption: 2021. For the ICGC-Pancreatic Cancer - Australia (ICGC-PACA-AU) cohort, data were obtained from the **Supplementary Material**  Click here for additional data file
Genes (36): ANG, AREG, BCAT1, CD276, CD70, CDH13, CDK5R1, CLEC11A, COL18A1, DLG5, EMP1, EMP3, ENPEP, EREG, FLT1, FSCN1, GPNMB, IGF1R, IGFBP6, IL11, IL31RA, JAG2, KRT16, LAMB1, NAB2, NOX4, PPARD, PRKD1, PTHLH, SPHK1, SPOCK1, SSTR1, TGFB2, TGFBI, TNFRSF11A, VIPR1

Column: DataSheet_1.xlsx-ST7-Unnamed_21
Caption: 2021. For the ICGC-Pancreatic Cancer - Australia (ICGC-PACA-AU) cohort, data were obtained from the **Supplementary Material**  Click here for additional data file
Genes (7): CDH3, DKK1, ITGA3, LAMC2, MUC16, NCF2, S100A2

Column: DataSheet_1.xlsx-ST7-Unnamed_23
Caption: 2021. For the ICGC-Pancreatic Cancer - Australia (ICGC-PACA-AU) cohort, data were obtained from the **Supplementary Material**  Click here for additional data file
Genes (24): ABL2, CDH11, CDX2, CEBPA, CHN1, CLTCL1, COL1A1, FSTL3, HMGA2, MAF, MAFB, MECOM, MET, MLLT11, MN1, MSN, MYCN, NIN, PDGFB, PRDM16, PRRX1, SMO, TMPRSS2, ZNF521

Column: DataSheet_1.xlsx-ST7-Unnamed_24
Caption: 2021. For the ICGC-Pancreatic Cancer - Australia (ICGC-PACA-AU) cohort, data were obtained from the **Supplementary Material**  Click here for additional data file
Genes (73): BNC2, CBX1, CDX2, CEBPA, CEBPB, CREB3L1, DRAP1, EGR2, ELK3, FAM20C, FOXA2, FOXA3, FOXC1, GATA6, GLI3, GLIS2, HIC1, HLX, HMGA2, HNF1A, HNF4A, HNF4G, HOXD8, HSF2BP, IFT172, KLHL5, LEF1, MAF, MAFB, MECOM, MED15, MEIS3, MICALL1, MYBL1, MYCN, NAB2, NKX3-2, NR0B2, NR3C2, NR5A2, ONECUT2, PDX1, PPARD, PPARGC1A, PRDM1, PRDM16, PRRX1, RNF103, RORC, RUNX2, SIX4, SNAI1, SNAI2, SNAPC1, SOX4, SPIB, TCF7L1, THRA, TOX3, TRIM10, TSHZ3, TWIST1, WT1, YBX3, ZFHX4, ZFPM1, ZFPM2, ZNF185, ZNF33A, ZNF33B, ZNF44, ZNF443, ZNF823

Column: DataSheet_1.xlsx-ST7-Unnamed_25
Caption: 2021. For the ICGC-Pancreatic Cancer - Australia (ICGC-PACA-AU) cohort, data were obtained from the **Supplementary Material**  Click here for additional data file
Genes (42): AREG, BDNF, BMP1, BMP8A, CCL11, CCL13, CD70, CGB5, CGB7, CLEC11A, CMTM3, CMTM7, DKK1, EDN3, EREG, FAM3B, FAM3C, FAM3D, FGF1, GDF11, GREM1, IL11, INHBA, JAG2, LTBP1, LTBP2, PDGFB, PDGFC, PDGFRL, PTHLH, SEMA3A, SEMA3C, SEMA3D, SEMA3F, SEMA4C, SEMA4G, SEMA7A, TGFB1, TGFB2, TGFB3, TNC, VEGFC

Column: DataSheet_1.xlsx-ST7-Unnamed_26
Caption: 2021. For the ICGC-Pancreatic Cancer - Australia (ICGC-PACA-AU) cohort, data were obtained from the **Supplementary Material**  Click here for additional data file
Genes (12): CDX2, HLX, HNF1A, HOXD8, MEIS3, NKX3-2, ONECUT2, PDX1, PRRX1, SIX4, TSHZ3, ZFHX4

Column: DataSheet_1.xlsx-ST7-Unnamed_27
Caption: 2021. For the ICGC-Pancreatic Cancer - Australia (ICGC-PACA-AU) cohort, data were obtained from the **Supplementary Material**  Click here for additional data file
Genes (30): ADAM17, C5AR1, CD109, CD14, CD248, CD276, CD44, CD70, CDH2, ENPEP, FCGR2A, FCGR3A, FGFR4, FUT4, IGF1R, ITGA3, ITGA5, L1CAM, LILRA6, MELTF, MME, MRC2, NT5E, PDCD1LG2, SEMA7A, SIGLEC1, SIGLEC9, THY1, TNFRSF11A, TNFRSF12A

Column: DataSheet_1.xlsx-ST7-Unnamed_28
Caption: 2021. For the ICGC-Pancreatic Cancer - Australia (ICGC-PACA-AU) cohort, data were obtained from the **Supplementary Material**  Click here for additional data file
Genes (27): ABL2, ACVR1B, AKT3, ALPK2, AXL, CDK14, COQ8A, EIF2AK3, EPHA10, EPHB2, ERBB3, FGFR4, FLT1, HIPK2, IGF1R, KALRN, LIMK1, MAPK12, MET, NEK3, NRBP1, NUAK1, PKDCC, PLK2, PRKD1, PTK7, SCYL3

Column: DataSheet_1.xlsx-ST7-Unnamed_29
Caption: 2021. For the ICGC-Pancreatic Cancer - Australia (ICGC-PACA-AU) cohort, data were obtained from the **Supplementary Material**  Click here for additional data file
Genes (20): ABL2, CDH11, CDX2, CHN1, CLTCL1, COL1A1, FSTL3, HMGA2, MAF, MAFB, MECOM, MLLT11, MN1, MSN, NIN, PDGFB, PRDM16, PRRX1, TMPRSS2, ZNF521

Column: DataSheet_1.xlsx-ST8-Supplementary_Table_8-PLAU_correlated_significant_transcriptome_signatures_associated_with_poor_survival_in_the_TCGA_PDAC_cohort; DataSheet_1.xlsx-ST14-Unnamed_4
Caption: 2021. For the ICGC-Pancreatic Cancer - Australia (ICGC-PACA-AU) cohort, data were obtained from the **Supplementary Material**  Click here for additional data file
Genes (40): AHNAK2, BCAR3, BMAL2, CATSPER1, CD44, CDH3, CDK14, CGB7, DCBLD2, EMP1, EREG, FHOD3, FNDC3B, FRMD5, GAPDH, GJB3, GJB4, GNA15, IL20RB, IL31RA, ITGA3, KRT13, LY6D, MET, PANX1, PKM, PLOD2, PMAIP1, PPL, PPP1R14B, PTPN14, S100A16, SACK1A, SLC39A10, SMURF2, TGM2, TMOD3, TNNT1, TRMT112, YWHAG

Column: DataSheet_1.xlsx-ST8-Unnamed_1; DataSheet_1.xlsx-ST14-Unnamed_5
Caption: 2021. For the ICGC-Pancreatic Cancer - Australia (ICGC-PACA-AU) cohort, data were obtained from the **Supplementary Material**  Click here for additional data file
Genes (27): ABCC6, ACACB, ADGRG2, ANO5, AQP7, C2orf72, CACNA1D, CAPN6, CFAP65, CRACD, FHIT, GSTA1, HIPK2, KIAA0513, KIF21B, LYZ, OTC, PDE8A, PKDCC, PPARGC1A, PRDM16, RAB4A, RMND5B, TOX3, TTC13, WWP2, ZFP3

Column: DataSheet_1.xlsx-ST9-Unnamed_1
Caption: 2021. For the ICGC-Pancreatic Cancer - Australia (ICGC-PACA-AU) cohort, data were obtained from the **Supplementary Material**  Click here for additional data file
Genes (507): ACP7, ACTN1, ADAM17, ADAM19, ADAMTS14, ADAMTS4, ADAMTS7, ADAMTSL1, AFAP1, AHNAK2, AKT3, AMPD3, ANKRD1, ANOS1, AREG, ARL4C, ARPC2, ARSI, B4GALNT1, B4GALT5, BDNF, BEND6, BGN, BMP1, BMP8A, C1R, C5AR1, CALD1, CATSPER1, CAV1, CAV2, CAVIN1, CCDC80, CCL11, CCN1, CCN4, CD109, CD14, CD248, CD44, CD70, CD80, CDA, CDH11, CDH13, CDH2, CDH3, CDK14, CDK5R1, CERCAM, CHPF, CHST11, CHST14, CHST15, CHST3, CHST6, CHSY3, CILP, CLEC11A, CLEC5A, CLIC4, CLTCL1, CMKLR2, CMTM7, CNIH3, CNN2, CNN3, COL11A1, COL12A1, COL18A1, COL1A1, COL1A2, COL24A1, COL4A1, COL4A2, COL4A5, COL5A1, COL5A2, COL5A3, COL6A1, COL6A2, COL6A3, COL8A1, COL8A2, COLEC12, COPZ2, CPXM1, CRABP2, CTHRC1, CTSB, CTSD, CTSL, CTSV, CTSZ, CYTH3, DBN1, DCHS1, DGKI, DKK1, DLG5, DNAJB5, DPYSL3, DRP2, DSC3, DSE, DUSP5, DYSF, EDNRA, EFEMP1, EGFL6, EGR2, ELFN1, EMILIN1, EMP1, EMP3, EPHB2, EPYC, EREG, ERMN, F2R, FAM20C, FAM89B, FAP, FBLN2, FBN1, FCER1G, FCGR2A, FCGR3A, FERMT2, FGF1, FJX1, FKBP10, FLNA, FLT1, FMNL1, FMNL3, FN1, FNDC3B, FOXC1, FPR3, FRMD6, FSCN1, FSTL1, FSTL3, FXR1, FZD1, FZD2, FZD6, GALNT2, GAPDH, GAS1, GDF11, GFPT2, GJA1, GJB2, GJB3, GJB4, GJB5, GJC1, GLI3, GLIPR1, GLIPR2, GLIS2, GLT8D2, GNA15, GNAI2, GOLT1B, GPC1, GPC6, GPNMB, GPR68, GPSM1, GPX7, GREM1, GSDMC, GSDME, HACD1, HAPLN1, HAS2, HAVCR2, HCAR2, HCAR3, HHIPL1, HIC1, HLX, HMCN1, HMGA2, HMGB3, HOMER3, HOXD8, HRH1, HSPA12B, HTR7, HTRA1, IBSP, ICAM5, IGF1R, IGFBP3, IGFBP6, IL11, IL20RB, IL31RA, INHBA, INSYN2B, ISG15, ISLR, ITGA11, ITGA3, ITGA5, ITPRIPL2, JAG2, KANK4, KATNAL1, KIF3C, KIRREL1, KLC3, KLHDC7B, KLK6, KPNA2, KRT13, KRT14, KRT16, KRT17, KRT5, KRT6A, KRT81, L1CAM, LAMA4, LAMB1, LAMC2, LARP6, LAYN, LEF1, LGALS1, LILRA6, LIMK1, LLGL1, LOX, LOXL1, LOXL2, LOXL3, LPCAT2, LRP12, LRRC17, LRRC8A, LTBP1, LTBP2, LY6D, LYPD3, MAD2L2, MAF, MAFB, MAPK12, MCM2, MDFI, MDFIC, MED15, MELTF, MET, MFAP2, MFAP5, MFGE8, MICALL1, MLLT11, MME, MMP11, MMP13, MMP14, MMP2, MMP9, MN1, MRC2, MSN, MUC16, MXRA8, MYBL1, MYH10, MYL6B, MYL9, MYO5A, MYOF, NAB2, NCF2, NCS1, NID1, NID2, NIN, NKX3-2, NLGN2, NOD2, NOG, NOTCH3, NOX4, NRP2, NT5E, NTAN1, NTM, NTNG2, OLFML2B, OLFML3, OSCAR, P2RY2, P2RY6, P3H1, P3H3, P3H4, P4HA3, PABPC4L, PADI3, PALLD, PANX1, PANX2, PARD6G, PCDH12, PCDH7, PCOLCE, PDCD1LG2, PDGFB, PDGFC, PDGFRL, PDLIM3, PDLIM4, PDPN, PEDS1, PFDN1, PGAM1, PHLDA3, PHLDB2, PI15, PI4K2A, PKM, PLA2G5, PLAT, PLAU, PLK2, PLOD1, PLOD2, PLPP4, PLS3, PLSCR3, PLXNA1, PLXND1, PMAIP1, PORCN, POSTN, PPARD, PPFIBP1, PPL, PPP1R14B, PRDM1, PRICKLE1, PRKD1, PRMT1, PRRX1, PRSS23, PSMD2, PTGES, PTHLH, PTK7, PTPN14, PTPRU, PXDN, PYGL, QKI, RAB23, RAC3, RAI14, RAP2B, RASAL2, RDX, RECQL, RFC2, RGS16, RGS20, RGS4, RHOD, RND3, RPTN, RTN4, RUNX2, S100A2, S100A3, S100A9, S1PR5, SACK1A, SCEL, SEMA3A, SEMA3C, SEMA3D, SEMA3F, SEMA4C, SEMA7A, SERPINE1, SERPINH1, SFRP2, SH3PXD2B, SHANK1, SIGLEC1, SIGLEC9, SIX4, SLAMF8, SLC11A1, SLC22A4, SLC2A1, SLC2A3, SLC31A2, SLC37A2, SLC39A10, SLC7A5, SMO, SMURF2, SNAI1, SNAI2, SNAPC1, SORCS2, SOX4, SPARC, SPHK1, SPOCK1, SPSB1, SRPX2, SSH1, SSPN, ST6GAL2, ST6GALNAC5, STAC, STX2, SULF1, SUSD5, SYNC, TAGLN, TANC2, TBC1D2, TCF7L1, TDO2, TGFB1, TGFB2, TGFB3, TGFBI, TGM2, THBS1, THBS2, THY1, TIMP2, TIMP3, TM4SF19, TMEFF1, TMEM132A, TMEM158, TMEM40, TMOD3, TMSB10, TNC, TNFAIP6, TNFRSF12A, TNFRSF19, TNNT1, TNS4, TOX2, TPBG, TPI1, TREM1, TRMT112, TSHZ3, TSPAN2, TSPAN4, TSPAN9, TTC7B, TTC9, TUBA1A, TUBA1B, TUBB, TUBB3, TUBB6, TWIST1, UBE2E2, UBE2S, ULBP2, UNC13D, UNC5B, UNC5C, UPP1, UXS1, VASN, VCAN, VEGFC, VGLL3, VIM, VKORC1, VSNL1, WASF1, WNT10A, WNT5A, WNT7B, WT1, WWTR1, XXYLT1, XYLT2, YBX3, YWHAG, ZBED2, ZFHX4, ZFPM2, ZNF185, ZNF385A, ZNF521, ZNF750

Column: DataSheet_1.xlsx-ST9-Unnamed_3
Caption: 2021. For the ICGC-Pancreatic Cancer - Australia (ICGC-PACA-AU) cohort, data were obtained from the **Supplementary Material**  Click here for additional data file
Genes (217): A1CF, A4GNT, ABCC6, ABCD3, ACACB, ACADM, ACADS, ACE2, ACER2, ACSM3, ACSS1, ACSS2, ACVR1B, ADD3, ADH1C, AFTPH, AGMAT, AGR2, AGR3, AHCYL2, AKAP19, AKR7A3, ALDH1A1, ALDH2, ALDH9A1, ALDOB, ANG, ANKAR, ANKS4B, AOC1, APOBEC1, AQP7, ARHGAP24, ARHGAP6, ARRB1, ASRGL1, ATP2A3, ATP7B, ATP8A1, ATP8B1, AZGP1, BCL2L14, BCOR, BEND7, BLNK, BNIP5, BTNL8, C1orf210, C9orf152, CACNA1D, CALML4, CATSPERB, CCSER1, CDHR5, CDKN2AIP, CDX2, CEBPA, CES2, CHDH, CHPT1, CLCN5, CLMN, CLRN3, CLYBL, CMBL, CNNM3, COBL, COQ8A, CRACD, CREB3L1, CRYL1, CTSS, CYB5A, CYP2B6, CYP2J2, CYP3A5, CYP3A7, CYSTM1, DDC, DEGS2, DISP1, DLG3, DMTN, EDEM3, EDN3, ELAPOR1, ENAM, ENTPD8, ENTREP1, EPB41, EPB41L4B, EPHX2, ERBB3, ETNK1, F5, FAM3B, FAM3D, FARP2, FCSK, FGFR4, FHIT, FOXA2, FOXA3, FUT4, FZD5, GALM, GALNT4, GALNT6, GATA6, GFPT1, GGT6, GGT7, GNPAT, GPD1, GPD1L, GPT, GPX2, GSR, GSTA1, GSTA2, HABP2, HDHD3, HID1, HIP1R, HNF1A, HNF4A, HSD17B2, ICA1, IFT172, IL17RB, IL22RA1, IL23R, IMPA2, INPP5J, IQGAP2, ITPRID1, IYD, KALRN, KCNE3, KCNH8, KCNK10, KCNK5, KCNQ1, KIF12, KIF21B, KIF3B, KLC4, KY, LDHD, LGALS2, LGALS4, LNX1, LPIN1, LRRC66, LYZ, MARVELD3, MECOM, MTRF1, MUC13, MYCN, MYO1A, MYO7B, NAA16, NEDD4L, NR0B2, NR5A2, NUDT12, OTC, PARD6A, PDE11A, PFKFB2, PGC, PGCKA1, PGPEP1, PHGR1, PHLPP1, PIGR, PIK3C2B, PIP5K1B, PIWIL2, PKDCC, PLA2G10, PLCB4, PLCE1, PLEKHH1, PLLP, POC1B, POF1B, POU2AF2, PPARGC1A, PPP1R1B, PRR15L, RAB4A, RALGPS1, RETSAT, RMND5B, RSBN1L, SEL1L3, SELENBP1, SELENOP, SGSM1, SH3YL1, SHTN1, SLC1A1, SLC26A5, SLC39A5, SLC40A1, SLC4A4, SLC5A1, SLC9A3, SPINK1, SYBU, TM4SF5, TMT1A, TOM1L1, TSPAN12, TSPAN8

Column: DataSheet_1.xlsx-ST9-Unnamed_4
Caption: 2021. For the ICGC-Pancreatic Cancer - Australia (ICGC-PACA-AU) cohort, data were obtained from the **Supplementary Material**  Click here for additional data file
Genes (223): ACADM, ACADS, ACSM3, ACSS1, ACSS2, ADD3, ADGRG2, AGMAT, AGR3, AHCYL2, AKAP19, ALDH1A1, ALDH2, ALDH9A1, ALDOB, ANG, AOC1, APOBEC1, ATP7B, ATP8B1, BKGD, CA8, CACNA1D, CALML4, CATSPERB, CDHR5, CDX2, CEBPA, CHDH, CLCN5, CLMN, CLRN3, CLYBL, CMBL, COP1, CPEB3, CRYL1, CYP2B6, CYP2J2, CYP3A5, CYP3A7, DDC, DEGS2, DLG3, DMTN, DNAJC22, EIF2AK3, EPB41, EPHX2, FAAH, FAM221A, FGFR4, FHIT, FMO5, FOXA2, FOXA3, GALNT6, GATA6, GATM, GGT7, GIPC2, GJB1, GLYCTK, GMDS, GNPAT, GPD1, GPD1L, GPT, GPX2, GSR, GSTA1, GSTA2, GSTM4, HGD, HIBCH, HID1, HIP1R, HNF1A, HNF4A, HNF4G, HSD17B2, IL17RB, IL23R, KALRN, KCNE3, KCNH8, KCNK10, KCNK5, KCNQ1, KIF12, KIF21B, KIF3B, KLC4, KY, LDHD, LGALS4, LGR4, LNX1, LNX2, LPIN1, LRRC66, LYZ, MAOA, MAT2A, MCEE, MCF2L, MECOM, MS4A8, MUC13, MYCN, MYO1A, MYO7B, NAA16, NEDD4L, NPC1L1, NR0B2, NR3C2, NR5A2, ONECUT2, OSBPL2, OTC, PARD6A, PBLD, PCDH20, PDE11A, PDE8A, PDX1, PDXDC1, PFKFB2, PGC, PGPEP1, PHGR1, PHKA2, PIGR, PIK3C2B, PIP5K1B, PIWIL2, PIWIL4, PKDCC, PLA2G10, PLAU, PLCB4, PLCE1, PLCH1, PLD1, PLEKHA6, PLEKHS1, PNPLA7, POC1B, POU2AF3, PPARGC1A, PPM1B, PPM1H, PPP2R5A, PRDM16, PRKAB1, PRR15L, PTPRN2, RAB4A, RAP1GAP, RASSF6, RBM47, REG4, REPS2, RETSAT, RHOU, RNASE4, RNF128, RORC, SEL1L3, SELENBP1, SELENOP, SEPSECS, SGSM1, SGSM3, SH2D6, SH3YL1, SHTN1, SIMC1, SLC1A1, SLC22A23, SLC25A15, SLC25A20, SLC26A5, SLC27A2, SLC40A1, SLC44A3, SLC44A4, SLC4A4, SLC5A1, SLC9A3, SMPD3, SPIB, SSTR1, STARD10, STXBP6, SUCLG2, SWT1, SYNPR, TACC2, TC2N, TCEA3, TESC, TFF1, THRA, TM4SF5, TMEM63A, TMEM97, TMEM98, TMPRSS2, TNFRSF11A, TPD52, TRPM5, TSPAN12, TSPAN8, TXNDC16, UNC5CL, USH1C, VIL1, VPS13A, VPS36, WWP2, ZFPM1

Column: DataSheet_1.xlsx-ST9-Unnamed_15
Caption: 2021. For the ICGC-Pancreatic Cancer - Australia (ICGC-PACA-AU) cohort, data were obtained from the **Supplementary Material**  Click here for additional data file
Genes (31): ANOS1, CAV1, CD44, CTSB, CTSD, CTSL, FN1, GAPDH, IGFBP3, ITGA3, ITGA5, LYPD3, MELTF, MET, MMP11, MMP13, MMP14, MMP2, MMP9, MRC2, PDGFC, PLAT, PRSS23, SERPINE1, SNAI1, SRPX2, TGFB1, THBS1, TIMP2, TIMP3, VEGFC
